Gene lists read by software from the paper's tables and supplementary files (Rummagene). Names were converted to human gene symbols, whatever the organism studied; row order is not kept.

Genes (12): IL10, IL13, IL17A, IL18, IL2, IL22, IL27, IL4, IL5, IL6, IL9, TNF
Column: 41385_2022_Article_506.nxml--Cytokines
Caption: plex (Thermo Fischer Scientific; Cat #: EPX260-26088-901) was performed according to manufacturer’s instructions (Table **3**)  Antigens detected by ProcartaPlex Mouse Cytokine and Chemokine PanelIL-12IL-23IL-27GM-CSFIFNγIL-1βIL-10IL-13IL-17AIL-18IL-22IL-4IL-2IL-5IL-6IL-9TNF

Paper: PMC9259490
